Paper: PMC11680483
Gene lists read by software from the paper's tables and supplementary files (Rummagene). Names were converted to human gene symbols, whatever the organism studied; row order is not kept.

Column: AME2-7-835.nxml-TABLE_1-Classification
Genes (7): FOXL2 NOBOX DAZL MSH4 FSHR MSH5 NANOS3
